Paper: PMC11969240
Gene lists read by software from the paper's tables and supplementary files (Rummagene). Names were converted to human gene symbols, whatever the organism studied; row order is not kept.

Column: CPR-58-e13778-s001.docx-4-Gene_ID
Genes (28): C5orf22, EMC9, FAHD2A, HNRNPDL, HNRNPH3, HNRNPLL, IQCB1, IVNS1ABP, LYSET, MARCHF7, METTL22, MRRF, NDUFAF5, PRDX3, RBM39, RSRC2, SLC5A6, SNRPA1, SRSF3, SRSF6, SRSF7, TOE1, TP53BP1, TRA2A, ZNF638, ZNG1F, ZUP1, ZZZ3

Column: CPR-58-e13778-s001.docx-4-Gene
Genes (26): C5orf22, EMC9, FAHD2A, HNRNPDL, HNRNPH3, HNRNPLL, IQCB1, IVNS1ABP, LYSET, METTL22, MRRF, NDUFAF5, PRDX3, RBM39, RSRC2, SLC5A6, SNRPA1, SRSF3, SRSF6, SRSF7, TOE1, TP53BP1, TRA2A, ZNF638, ZNG1F, ZUP1
